Paper: PMC10239589
Source: Rummagene, which extracts columns of genes from supplementary tables. Genes are given as human symbols even where the study used another organism, and not in the table's order.

Column: 40104_2023_877_MOESM1_ESM.docx-2-Accession_number
Caption: normal corn and normal oil, without additional Se supplementation, formulated in accordance with NRC 20**1**  Additional file 1: Table S1. Composition and nutrient levels of the basal diet. Table S2. The oxidation Characteristics of the diets. Table S3. Primers used for the Q-PCR. Table S4. Primary antibodies for the Western blot analyses. Table S5. The correlation analysis between the 12 key selenogenes and other measures
Genes (35): SELENOM, DIO2, SELENOF, ATF6, SEPHS2, GPX1, DDIT3, GPX3, SELENOP, EIF2AK3, ACACA, TXNRD2, XBP1, SELENOH, UBE2B, SELENON, ATF4, SELENOS, SELENOI, SELENOO, SELENOK, UBA1, UBA2, DIO1, TXNRD1, GPX2, HSPA5, MSRB1, DIO3, FASN, SELENOW, ERN1, UBE2K, SELENOT, GPX4

Column: 40104_2023_877_MOESM1_ESM.docx-3-Antibody
Genes (18): SIRT3, SOD2, AKT1, SELENOM, GAPDH, TXNRD2, RPS6KB1, FOXO3, CLPP, HSPD1, ATF6, MAPK9, SELENOS, SELENOF, HSPA5, XBP1, NRF1, GPX4

Column: 40104_2023_877_MOESM1_ESM.docx-4-Correlations
Genes (32): SELENOM, SELENON, SELENOW, SREBF1, SELENOF, SIRT3, UBA1, ATF4, FASN, ACACA, XBP1, PNPLA2, UBA2, SELENOO, MSRB1, ATP8A2, UBE2B, CLPP, DDIT3, ERN1, SOD2, UBE2K, ROS1, MAPK9, HSPD1, TXNRD2, SEPHS2, HSPA5, SELENOS, SELENOK, GPX4, SELENOT
